Source: Rummagene, which extracts columns of genes from supplementary tables. Genes are given as human symbols even where the study used another organism, and not in the table's order.

Genes (36): BCL2, UBE2L6, FLNA, RGS5, PHLDA2, ESR1, S100A8, AREG, AKR1C3, MT1X, IFITM3, HPCAL1, S100A6, STAT1, HLA-C, LGALS1, TAP1, HLA-G, IFI27, IFI6, DUSP6, NR4A2, AHR, PSMB9, IFIT2, FGB, HLA-B, S100A9, IFITM1, PSMB8, PLSCR1, RSAD2, TNFSF10, CCL5, HMOX1, TNFRSF12A
Column: cells-12-00389.nxml--Gene_Symbol
Caption: to genes that were upregulated, miR193a-3p overexpression downregulated apoptosis-associated genes by >1.5-fold in spheroids (**Table 5**)  List of apoptosis-associated genes regulated by miR193a-3p in spheroidsIFI6PSMB9HLA-BIFITM1PSMB8IFI27HLA-CSTAT1RSAD2CCL5IFIT2HLA-GUBE2L6ESR1TAP1IFITM3BCL2PLSCR1TNFSF10HPCAL1TNFRSF12AS100A6FLNAAHRDUSP6NR4A2FGBMT1XPHLDA2AKR1C3RGS5LGALS1S100A9HMOX1AREGS100A8

Paper: PMC9913637
